Paper: PMC8519399
Source: Rummagene, which extracts columns of genes from supplementary tables. Genes are given as human symbols even where the study used another organism, and not in the table's order.

Column: Data_Sheet_1.docx-0-mRNA
Caption: The specific primers targeting PBMCs BMAL1, CLOCK, CRY1, PER1, and PER2 are presented in **Supplementary Table 1**  Click here for additional data file
Genes (6): PER2, PER1, GAPDH, CLOCK, BMAL1, CRY1
